Paper: PMC7059273
Source: Rummagene, which extracts columns of genes from supplementary tables. Genes are given as human symbols even where the study used another organism, and not in the table's order.

Column: 12872_2020_Article_1396.nxml--Gene_symbol
Caption: A total of **2**  Top 20 differentially expressed genesLOC100506295NDUFS5GADD45GPLA2G2ARPL27RPL38RPS9LOC100506167RPL35C11orf10RPS19RPS24RPL31ATP5EP2NDUFB1CFDRPS21OST4POLR2LC14orf2
Genes (17): TMEM258, RPL35, POLR2L, RPL31, OST4, NDUFB1, RPS24, PLA2G2A, RPS9, RPL38, RPL27, RPS19, GADD45G, CFD, NDUFS5, ATP5MJ, RPS21
